Source: Rummagene, which extracts columns of genes from supplementary tables. Genes are given as human symbols even where the study used another organism, and not in the table's order.

Genes (30): ODAD4, ZMYND10, DNAAF3, ODAD1, MCIDAS, DNAAF11, CCDC39, DNAAF6, SPAG1, CCNO, ODAD2, RSPH3, DNAH11, DNAL1, DNAJB13, CCDC40, RSPH4A, CENPF, DNAAF19, RSPH9, DNAH1, DNAI2, STK36, HYDIN, RSPH1, DNAI1, DRC4, DNAH8, DNAH5, ODAD3
Column: fgene-11-00974.nxml--Gene_MIM_number

Paper: PMC7483550
